Paper: PMC8106883
Gene lists read by software from the paper's tables and supplementary files (Rummagene). Names were converted to human gene symbols, whatever the organism studied; row order is not kept.

Column: mmc2.xlsx-Sheet1-Table_S1_Gene_list_for_the_myeloid_cell_receptors_used_for_the_spike_protein_screening_Related_to_Figure_1
Caption: proteins expressed preferentially in myeloid cells (i.e., monocyte, macrophage, and dendritic cell [DC] populations; **Table S1**)  Table S1. Gene list for the myeloid cell receptors used for S protein screening, related to Figure 1
Genes (295): GPR65 GJA1 FCGRT MXRA8 FCER2 TTYH2 TREML2 FXYD3 EFNB2 IL11RA PLVAP STX4 STX3 ACE2 LILRB4 FURIN RNF130 ENPP4 IL1R1 ADIPOR1 GPRC5B COMT CD81 KIR2DL1 IER3 CD4 EVI2A SIRPA BTN2A1 NETO2 CD200 PILRA BTN3A1 TM4SF1 IL3RA IL1R2 MS4A3 CLEC4D TYROBP RAMP3 CD79B SLC2A9 CRTAM VIPR1 CD164 YIF1B PTGDR LTB4R TMX1 CCR1 CD209 CD79A CD72 GPM6A CD3G SLC2A1 SLC2A3 HEG1 P2RX5 BTN3A2 SIGLEC7 PLXDC1 CLDN5 NINJ1 CD38 LILRA4 LAIR1 SLC16A7 GPR171 CD3D FCGR2B CD86 TNFSF12 TMEM8B P2RX4 LYVE1 FCGR2C EVI2B CD63 CXCR5 CCR6 TREML4 SLC39A6 CD8B TMPRSS2 IFITM1 SDC2 PTCRA MPZL1 HLA-DOB TMEM219 IL21R TGOLN2 IFNGR2 CXCR3 IL6R KLRG1 SIGLEC15 HSD17B7 CD247 CD40 SLC36A1 KIR3DL1 FAS KIR2DL5A SLC12A9 NRG1 CD70 CSF2RA ABHD6 ICAM1 SLC38A1 TREM1 HLA-DRA TNFSF11 GPBAR1 KIR3DL3 MARCO LILRA5 PARM1 IL2RG ADRB2 HLA-DPA1 HLA-DQB1 IL17RB CD28 SLC1A1 PILRB CD36 CD320 PTTG1IP CCR10 FPR2 EBAG9 CLEC4G SLC33A1 MS4A1 CLEC10A FPR1 NCR3 SLC16A1 CLEC4M KIR2DS1 TMEM97 PLSCR1 EREG SLC31A1 IL10RB IGSF6 DYSF AQP3 TNFRSF1A FCGR2A KIR2DL3 SIRPG SECTM1 P2RX1 PTAFR CD19 KLRB1 SLAMF1 MS4A6A NPTN BACE2 TRAT1 HLA-DQA1 HLA-DRB4 SLC29A3 PLSCR3 IFNAR2 KIR3DS1 ASGR1 HBEGF KLRC3 FCER1G SLC16A6 CCR7 LPAR6 MICB CD300LB SLC7A5 CD27 KLRF1 SERP1 FAM168B ICOS MS4A4A CD151 IFNGR1 LTBR CD3E SLC29A1 HFE PIK3IP1 CCR2 TREM2 SLC39A8 HLA-DRB1 CD2 FCRL2 CD300A S1PR5 SLC7A6 SLC2A8 LTB F11R FXYD6 PTGER2 LMBR1L TSPAN4 C3AR1 SPINT2 IL2RB S1PR4 FCER1A P2RY13 CD300C CD1D CD244 NINJ2 OPN3 TMEM134 S1PR1 CD7 SLC16A3 CXCR4 ASGR2 LPAR2 CD1C P2RY10 TNFRSF10B KIR2DL4 CD69 MCEMP1 CD302 KCNG1 IL13RA1 TMEM204 CD226 TRAM2 TNFRSF1B CD96 EPOR PLXDC2 CAMLG MUC13 AQP1 CLEC7A TNFSF10 CLEC4A SIGIRR SMAGP TSPAN13 KLRC4 ATP1B1 LILRA1 ADRA2A SLC2A6 CD300LG AQP9 KLRK1 CD84 LRRC25 TNFRSF25 TSPAN7 NRP1 CMKLR1 RELT SCAMP5 MAL SLC39A14 LPAR1 IL7R SLC7A11 CLEC5A GYPC CD80 CMTM6 CXCL16 PMP22 SLAMF8 CD68 SPN OXTR BACE1 KLRD1 P2RY14 SIRPB1 TREML1 GPR18 NCR1 SGCE TTYH3 ATP6AP2 FLT3LG

Column: mmc3.xlsx-Sheet1-Table_S2_RT-PCR_primers_used_for_this_study_Related_to_STAR_Methods
Caption: See **Table S2**  Table S2. RT-PCR primers used in this study, related to STAR Methods
Genes (18): CCL5 CCL2 GAPDH IFNB1 IL18 IFNA2 TGFB1 CCL3 IL6 CXCL3 IL10 TNF CXCL11 CXCL8 IL1A CXCL10 IL1B IFNG
